Paper: PMC3196837
Gene lists read by software from the paper's tables and supplementary files (Rummagene). Names were converted to human gene symbols, whatever the organism studied; row order is not kept.

Column: v1.xml-Table_1-Gene_symbol
Genes (5): PSME3, PIK3CD, AMBRA1, MECP2, RUNX1
